Paper: PMC7904196
Source: Rummagene, which extracts columns of genes from supplementary tables. Genes are given as human symbols even where the study used another organism, and not in the table's order.

Column: pone.0246581.s001.docx-0-Unnamed_0
Caption: of allergies had an effect on the mean protein counts of the optimal proteins (**S1 Table**)  Analysis of the effect of ethnicity (t-test), seasonal allergies (t-test), and age (Spearman’s rank correlation) on optimal proteins.(DOCX)  Click here for additional data file
Genes (6): ROR1, VSIR, MAPK14, EIF4H, EPHB2, ARSB
